Paper: PMC2873939
Source: Rummagene, which extracts columns of genes from supplementary tables. Genes are given as human symbols even where the study used another organism, and not in the table's order.

Column: 1423-0127-17-36-S1.XLS-Sheet1-Gene_names
Caption: with HBSS followed by dissociating cells from substratum with non-enzymatic cell dissociation solution for **1**  Additional file 1Alphabetical list of trypsin digestion-induced differentially expressed proteins identified by MALDI-TOF peptide mass fingerprinting after 2D-DIGE analysis. anot analyzed; bsubcellular location and functional classification of identified proteins were referred to the Uniprot website http://www.uniprot.org/  Click here for file
Genes (35): CA2 PSMA3 GLUD1 ECH1 HNRNPA1 EXOC3 KIF5C PSMD7 PCNA HSPD1 MXRA5 HSD17B10 VDAC1 PDIA3 KLC4 ATP5F1B TMPRSS11A SLC25A24 HNRNPA2B1 BLVRB TUFM PANK4 FARP2 LTV1 VDAC2 CD63 PSPC1 PHB1 TKT NDUFV2 RUVBL1 TPM1 HSP90AB1 KIF27 G6PD
